Gene lists read by software from the paper's tables and supplementary files (Rummagene). Names were converted to human gene symbols, whatever the organism studied; row order is not kept.

Genes (7): CXCR4 EGFR INHBA IRAK2 MMP16 STAT1 TLR4
Column: v1.xml-Table_1-miRNA

Paper: PMC13801516
